Paper: PMC8417325
Source: Rummagene, which extracts columns of genes from supplementary tables. Genes are given as human symbols even where the study used another organism, and not in the table's order.

Column: Table_2.xlsx-Sheet1-node_name
Caption: 35 nodes with 506 edges were selected as candidate hub genes (Figure 4B and **Supplementary Table S2**)  Click here for additional data file
Genes (130): AADAC, ADH1A, ADH1B, AFM, AGT, AHSG, AKR1C1, AKR1C4, AKR1D1, ALB, ALDH8A1, ALDOB, AMBP, ANGPTL3, AOX1, APCS, APOA1, APOA2, APOB, APOC1, APOC3, APOE, APOH, ARG1, ASGR1, ASGR2, AZGP1, C3, C4BPA, C5, C6, C7, C8A, C8B, C9, CA2, CAV1, CCL2, CDH2, CEACAM7, CFH, CFHR2, CFHR4, CHL1, CLCA1, CLCA4, COLEC11, CP, CPB2, CPS1, CRP, CTSK, CXCL14, CYP27A1, CYP2C8, CYP2E1, CYP4F2, DEFB1, DPYS, F2, F5, F9, FABP1, FBLN1, FCGBP, FGA, FGB, FGG, FGL1, FMO3, FOXF1, G6PC1, GC, HAMP, HAO1, HGD, HP, HPD, HPR, HPX, HRG, HSD11B1, IGFBP1, ITIH1, ITIH2, ITIH3, ITIH4, KNG1, LECT2, LIPC, MMP1, MMP2, MMP3, MTTP, ORM1, P2RY14, PIPOX, PLA2G2A, PLAC8, PLG, PON3, PRELP, PTGIS, RBP4, RGN, SERPINA1, SERPINA10, SERPINA3, SERPINA5, SERPINA6, SERPINA7, SERPINC1, SERPIND1, SLC2A2, SPARCL1, SPINK4, SULT2A1, TDO2, TF, TFF1, TM4SF4, TMEM158, TTR, UGT2B15, UGT2B4, VIP, VNN1, VWF, WNT5A, ZG16

Column: Table_1.xlsx-Sheet1-Name
Caption: genes including 108 significantly upexpressed and 30 downexpressed genes were obtained (Figure 2 and **Supplementary Table 1**)  Click here for additional data file
Genes (138): AADAC, ACTG2, ADH1A, ADH1B, AFM, AGT, AHSG, AKR1C1, AKR1C4, AKR1D1, ALB, ALDH8A1, ALDOB, AMBP, ANGPTL3, AOX1, APCS, APOA1, APOA2, APOB, APOC1, APOC3, APOE, APOH, ARG1, ASGR1, ASGR2, AZGP1, BHMT2, C3, C4BPA, C5, C6, C7, C8A, C8B, C9, CA2, CAV1, CCL2, CDH2, CDO1, CEACAM7, CFH, CFHR2, CFHR4, CHL1, CHN1, CLCA1, CLCA4, COLEC11, CP, CPB2, CPS1, CRP, CTSK, CXCL14, CYP27A1, CYP2C8, CYP2E1, CYP4F2, DEFB1, DES, DPYS, F2, F5, F9, FABP1, FBLN1, FCGBP, FGA, FGB, FGG, FGL1, FMO3, FOXF1, G6PC1, GC, HAMP, HAO1, HGD, HP, HPD, HPR, HPX, HRG, HSD11B1, IGFBP1, ITIH1, ITIH2, ITIH3, ITIH4, KNG1, LECT2, LIPC, MAB21L2, MMP1, MMP2, MMP3, MTTP, MUC2, ORM1, P2RY14, PIPOX, PLA2G2A, PLAC8, PLG, PON3, PRELP, PTGIS, RBP4, RGN, RGS4, SERPINA1, SERPINA10, SERPINA3, SERPINA5, SERPINA6, SERPINA7, SERPINC1, SERPIND1, SLC2A2, SPARCL1, SPINK4, SULT2A1, TDO2, TF, TFF1, TM4SF4, TMEM158, TTR, UGT2B15, UGT2B4, VIP, VNN1, VWF, WNT5A, ZG16

Column: Table_3.xlsx-Sheet1-TF
Caption: mechanism that regulates hub genes, potential transcription factors (TFs) were predicted by oPOSSUM 3.0 (**Supplementary Table S3**)  Click here for additional data file
Genes (63): ARID3A, CEBPA, CREB1, CTCF, E2F1, EBF1, ELF5, ELK1, ELK4, ESR1, ESR2, FEV, FOXA1, FOXD1, FOXF2, FOXI1, FOXO3, GABPA, HINFP, HLF, HNF1A, HNF1B, HNF4A, HOXA5, INSM1, IRF1, IRF2, JUN, MAX, MEF2A, NFATC2, NFE2L2, NFIL3, NFKB1, NFYA, NHLH1, NKX3-1, NR2F1, NR3C1, NR4A2, PBX1, PLAG1, PPARG, REL, RELA, REST, RREB1, RUNX1, SOX9, SP1, SPI1, SPIB, SRF, SRY, STAT1, TBP, TBXT, TEAD1, TP53, USF1, YY1, ZEB1, ZNF354C
